Paper: PMC12721125 (part 40 of 164)
Source: Rummagene, which extracts columns of genes from supplementary tables. Genes are given as human symbols even where the study used another organism, and not in the table's order.

Column: peerj-13-20467-s006.xlsx-c5_go_v2023_2_Hs_symbols-Unnamed_98
Genes (1505): CD5, JUP, CYP46A1, FAM111A, PDPN, FBXL15, COL23A1, MRPL16, PSRC1, KCNH1, CELA2B, IFT80, SOD1, AQP2, EXOC3L4, FRMD7, SLC1A4, PCSK1, NOS1, SMAD3, C9orf72, FZD9, RAC1, BCL2L12, CLASP2, GNB5, BMAL1, CATSPERD, CLDN3, SYN1, UCP2, DTL, BBS7, PCK2, WNK1, PITX1, WNT7A, PTK2B, ATP7A, PKD1, MAEA, HTR2B, MFF, GPR68, CALCA, BARX1, TTYH1, LGMN, TREM1, CDC26, FLT1, SHANK1, SIRT6, GPR55, ARHGEF2, SPHK2, CCL4, CD226, ERFE, DCHS1, PRMT1, NDUFB6, KCNMB1, GALR2, CACNA1C, SSU72L6, KLF7, ZBTB1, NIPSNAP2, HSP90AA1, SLC5A6, CEACAM1, CSPP1, CSNK1A1L, CLEC12A, ATP5MF, NLRP5, OXSR1, DCAF12, HAMP, SLC25A11, KITLG, SHTN1, CNPY4, RAE1, RYK, IFT20, GTF2H2C_2, EOMES, CBLB, DECR2, BLVRB, ANXA8, CARTPT, UCHL5, RECQL4, IFI27, TACR3, ROGDI, BMP4, METTL3, VMA12, DHX36, FBXO7, NUP155, BSPH1, KMT2E, E2F1, TACSTD2, RPS27A, WNT11, SLC26A9, SEMA4A, RACK1, CDK5, PRAM1, HS3ST6, IFNB1, CLCNKB, OPTN, HSF1, EDN2, PLEC, ARHGAP33, IER3, DSC3, CHMP4A, RC3H2, SUPT3H, CHODL, EGF, CLEC7A, DMTN, EZR, PRKAR1A, RARA, KCNE5, ASCL1, TYRO3, PLOD2, ARL2BP, UBXN6, ZC3H12D, SLC38A7, FBXO5, HORMAD1, LRP2, BGLAP, METTL6, NME4, YWHAE, CDC42EP4, TMED2, NUPR2, HTRA2, APLNR, GNA13, CBLN1, INSIG1, TREX1, TGFBR1, DPY19L2, PFDN2, LYAR, UTP25, NUDT21, MAS1, TRADD, SLC27A1, KCNJ8, SLC12A8, PEX1, CADM1, DNAAF4, GCLC, GTPBP2, GCNT1, NRP1, TXNRD2, TNS2, KMT5B, E2F2, BCL6, CASP7, PBK, CORO1A, TNFRSF13B, SDCCAG8, INSR, SFRP1, ITGB2, TGFB2, MOSPD2, SLF2, STRAP, ARHGAP24, CDH1, HDAC2, CDHR3, TGFB1, SOCS4, CLVS1, LDB1, LTBP3, NONO, DERL2, EIF2AK1, FGFR2, DPYSL5, PKN1, ST6GALNAC4, INS, MLH1, KLRB1, PTGS1, ORM1, DOCK2, GPR18, GAB2, SH2B3, E2F8, FARS2, MDP1, ZFP36, CPNE2, PIK3R4, BANK1, HOPX, ARL6IP5, LILRB1, DNAH3, UBR2, LTO1, IL1B, COX4I2, RASGRP1, FGD2, UBAP1, CYP2E1, PTPRS, TSC1, LARS1, DPEP1, SPIDR, PIK3C2A, NDUFC1, EPHB1, LHFPL2, KMT2D, PGLYRP1, JAK3, SMO, PCSK9, PLA2G1B, ASAH2, APBB1, NABP2, FOLR2, VMP1, SH3BGR, FDXR, LRRK2, PSMD10, WNT4, PRKAG1, PLEKHM2, PTGIS, CBLC, ATP8A1, CCDC93, FXR2, DSN1, WDR59, PDGFRB, MVP, CAMK2G, CLDN4, MLLT3, IL40, BSG, KDM3A, DIS3L2, ALG1, DGKZ, PCNA, NKIRAS1, CSK, EPGN, BIRC5, VMA22, ROR1, JAGN1, TWIST1, SLC44A1, MAP3K20, SSTR1, CYP24A1, SLC35F6, MYH6, PRKCG, APPBP2, HOXD10, SRI, RRM2B, TESK1, RIPK2, TNR, PRKCZ, SYNJ1, TNFRSF1A, OSBPL9, USP34, NTRK1, ATP6V0D1, CHMP7, RUVBL1, NIBAN1, OR51E2, TMPRSS6, TPR, EPAS1, F2RL1, CAV3, RGN, GBP6, PRAP1, WIPI2, PPIA, ELOVL2, PHLDA3, BMP5, OR1B1, FOXJ1, LIMCH1, MAN1B1, BMF, HNRNPA2B1, ARHGEF15, PRKAA1, ACTR3, NR0B2, PICK1, CATSPERB, GRM6, BRD7, NDUFV2, SSH1, CCIN, RUNX1T1, TAF9, ARL8B, STAT1, TMEM163, HMOX1, TRPM2, RRN3, CRTAM, GPR157, NRARP, PCSK4, RENBP, PLA2G10, EPPIN, DEK, GSTO1, RAB26, CFAP95, LRP4, SLC1A7, NPHP3, CREB3L1, CDH8, FUT4, PRRT1, CASR, LIPG, APPL2, TP53INP1, TJP1, SSR2, FLNA, SRC, NUB1, TBX20, RAET1G, DDX3X, SLC29A1, CALCR, ATP5F1D, PYCARD, KATNA1, EZH2, METTL16, TLN1, TCF7L2, SLC25A17, P2RX7, SLC17A5, NDC80, ITGB1BP1, SHOX2, GAL3ST1, NOTCH1, NPY5R, SLC25A46, RAET1L, SLC11A1, TBC1D5, SLC25A5, APTX, MLST8, PLCB4, PLAA, CD27, USP22, GTF2B, POLA2, POLN, WT1, HSD17B6, COL1A1, SLC24A4, KMT5C, ATMIN, REST, DHRS7B, ATXN3, SDK2, FOXP2, KDM4A, PKDCC, PHF20L1, HABP4, TRAF6, PCBP2, NLGN2, SET, PBX1, COL5A3, CD59, DDB2, NEO1, PDK3, VDR, STX4, CORIN, GAPT, CCP110, BCR, CYP3A4, ATP5MJ, KRT18, IMMP2L, CSH2, ADH4, KIF1B, GBA1, BRI3, KHDC3L, ATRAID, ARHGAP20, CISD2, CLDN34, BMPR2, HSF2BP, IL4, AURKAIP1, CCDC42, AFMID, LPXN, CAPSL, SP1, POLDIP2, C5AR1, LAMP5, NFAM1, FLCN, FMO4, MEF2C, GPAT2, CIAO2B, SMARCA4, DLGAP2, TTPAL, TMEM97, KDR, NKD2, KLF16, RELA, NCOR1, CACNA1G, STK25, LAMTOR1, KNG1, STAT5B, BET1, SENP3, PKLR, ENOPH1, RNASEK, MYC, FOXI3, MAP10, GPR33, COX7B, BMP2, CELF1, GABRA6, ITPKB, BAK1, SGO1, FGB, CLCF1, ORMDL3, MYO1E, MT1M, CBX3, TAF1L, BIRC6, ARC, CGNL1, HSPA1B, SLC29A4, BBS1, COL17A1, DLX1, PPM1K, CBL, MAP1B, EGFR, CEP120, PRKN, OVGP1, CAD, IRS2, ELOVL6, BRSK2, SRF, RIN3, CFAP410, PACSIN2, GALNT1, CHRNA5, TOR1A, SPTA1, TUBB2B, FBXO38, HEXIM1, INO80C, RIGI, IL3, ATP6V1C1, PECR, DSCAM, DOCK1, PLN, WNT5B, FZD5, CALB2, PIK3R5, CHST11, GPI, INHA, PKN2, SKOR2, AXIN1, EFNB3, MACROH2A2, PEA15, NCAM2, P2RX4, CDK11A, DENND1C, CS, PAK5, HEXA, GATA4, MUL1, NCOR2, KCNN4, SCGB1A1, NDEL1, EIF2B5, TXNDC5, CBY1, GDF15, MEIOB, TREM2, MTMR1, DLG3, TRIM21, PDE3A, NUP50, BLTP1, TMEM165, OGFRL1, CD8B, RGS4, C4BPB, EIF6, C3AR1, FYCO1, IARS1, BTRC, VCAM1, CCL19, MYO3B, POT1, MCCC2, CD8A, CD79B, CACNB3, SIRT1, PNPT1, JUN, ASXL1, REM1, MBTPS1, INA, TBX5, CCL7, COL5A2, ATL1, FGF10, TLR6, UQCRC2, PKD1L2, ISG15, GABARAP, UGCG, KIF4A, CFL1, SNCA, MPP2, FOXL1, SLC26A5, OSBPL3, IL13RA2, KRTAP10-10, FTL, SOX5, IFNGR1, P4HA3, MAD2L2, SMPD3, HBE1, TLR3, HOXA2, CHCHD10, DENND1A, PPARGC1A, LEP, EPHB2, ST18, FGD5, XPOT, HDGFL2, DCP1B, MECP2, REEP4, POU4F2, HLTF, HSPA8, TLR9, DEPTOR, GSKIP, NPC1, FUZ, BAIAP3, GHRL, NUP85, SFPQ, GRK5, MACF1, SELE, CDH3, PTPN23, FOLR1, FLOT1, VAMP2, EIF4G1, NOXO1, CA9, CARMIL2, SBDS, DGKG, STXBP1, BIN1, S100A8, DDIAS, PLA2G7, PPP1R3B, UCN, PIGZ, KIR2DS2, BMP1, BDNF, HPS4, FCN2, PGAP6, HYAL1, CLCN7, EIF4E2, CYFIP2, CCNO, GPR4, KCNQ1, HOXB8, RAB11A, CST3, COPRS, BAP1, SMAD2, RPL27A, FAM9A, RHOQ, UBQLN1, ATP2C2, HES1, HAND2, PLIN5, CSF1, GPR37, INPP5E, ATPSCKMT, GREM2, IRF4, MRM2, MCEMP1, NR1D1, PNPLA4, WNT3, RAD54B, PIP5K1C, RDX, PRL, RUVBL2, CD84, IFNA16, SERPINB9, PTAFR, CA2, HRAS, TBX21, FXYD5, ATOH1, PIDD1, ENPEP, DGAT1, POU5F1, SORCS3, PHB2, NR3C2, FGF18, FABP1, YAP1, HCK, PPP1R3D, ATP6V1A, CNTNAP2, FLOT2, SLC24A5, ASCC3, VPS4B, FEM1B, ZBTB7A, TCHP, KCNB2, CDC25C, KIT, DSP, COL5A1, PAFAH1B1, SLC30A1, SCYL2, SLC1A1, KIF3B, CDC42EP2, SULF1, CACNG8, SLC38A11, CDKN1B, FBXW7, USH1C, COPZ2, DEFA1, CTDP1, ATP6V1E2, USO1, LRRC4B, BMPER, EN1, AMACR, CATSPER1, PEX7, HOXA11, ONECUT1, CRP, PSMD9, CPSF3, CERS3, CKAP2L, METTL18, DAXX, DIS3, MAPK14, ETV1, F2R, HELB, SLN, HBQ1, TSPO2, CAPN8, CXCR6, PTEN, KIFC2, YWHAG, TMCO1, PIPOX, BEX3, GUCY2D, ARHGAP6, CNGA3, CYP26B1, UBB, NECTIN2, TRDMT1, COX7A2L, GGNBP2, ALDH1L2, NQO1, LDLRAP1, FXR1, WNT2B, SYK, FOXH1, ZDHHC9, PRR5, RBPJ, MAGEF1, SEPTIN4, ITGB1, NLRP3, CAMP, GSC, VAMP8, PHF6, HMGB1, JPH1, TRIM24, LRP11, PARVB, CPEB3, DIO3, JADE1, SLC4A2, TRIM71, FNDC3A, CX3CL1, ERBB2, ATP5MGL, UQCC3, SPTBN2, PTPN11, THAP7, CALM2, ALDH8A1, THUMPD2, TMEM79, GNG2, USP40, MTCH1, FKBP1B, EXOC8, BBS4, CD180, HDAC4, PRRX1, POLR2K, CXCL3, CCND2, IL15, SMAD7, GPS2, DHX29, LPIN3, CLN3, XCL1, DIXDC1, SLC17A3, SLIT2, BNC2, DDX1, NCKAP1L, STING1, TPP2, DAG1, MKNK2, ASCL2, SULT1A3, LPIN1, TOMM70, OR13A1, MFNG, DUSP10, ASPH, SSBP2, ARHGAP1, AR, ELFN1, MVD, FYN, RNF14, LCE2B, RTN4, NCK2, VPS35, TAF3, ATAD5, GHRHR, C5AR2, SETD2, RGMA, MDC1, LGALS9, ARL6, NAMPT, EXOC5, XBP1, LMO4, CCDC14, HOXC11, ATP1A3, PRXL2A, CPT1B, HRG, CHRNA7, INPP5F, TP53, GCKR, MCOLN2, COMT, MMP10, ALG2, DMRTC1B, YBX3, KIF9, MET, ATP6V1C2, FUS, RAB14, BCLAF3, CCNT1, CNOT1, HAUS8, RPL39, NRP2, AVPR1A, ID2, SHLD3, THOC5, CATSPER3, JUNB, TGFBR3, VSTM5, CDC42EP1, GGA1, CNP, ARHGAP32, GALNT2, PPP2CA, EXOC4, SOX18, ARG2, SLC30A7, BRCA1, CLECL1, NOD2, PRPF19, IFI6, CCL21, DOK3, NES, NDUFAF1, TIMP4, EPO, SFRP4, DLGAP5, NFATC4, SERPINB2, CUL3, DHX58, CREB1, ATP5PB, CNR1, OR8D1, CDC27, MAP4K2, KLHL40, ST6GALNAC5, INO80E, RFPL2, PPM1A, CSF1R, CENPV, BMPR1B, GORASP2, GPER1, SYNGR1, WWOX, MYD88, MNS1, ATP9B, DCP1A, GTSE1, CALCRL, SNX17, DSG2, PKD2, ANGPTL3, PRKG1, EEF2K, DAP3, GAP43, PDE2A, DEFB130A, HYAL2, SLITRK3, SOX11, CYP1A2, POLR2B, P2RY8, BAD, IL4R, ERAP2, IL20, ZC3H14, SMARCB1, NMT1, DDB1, TNFRSF21, EIF2AK4, ESR1, CARD9, CD40, RGCC, RPL37, CCL2, SCARB1, TTK, TLR2, LAMA3, TNFSF9, RC3H1, RHNO1, MGAT4B, CDH10, LIPA, VEGFA, AGPAT3, GPLD1, NLRP12, GDPD1, HRC, REPS2, ASAP1, PROX1, CORO2B, NDUFA1, NASP, EXTL3, PSEN1, FFAR2, KRT6A, TAOK1, CACNA1H, RIMS1, CCNA1, ATOH7, RAPGEF2, MRPS23, CCR8, AREL1, KCNK4, RARRES2, TFRC, WNT8B, MAP2K3, GABARAPL1, CAPRIN1, USP33, RIPK3, USP24, FBXO6, NSUN2, ROR2, ATP6V1G2, GNA11, INTS13, ICAM1, C8orf88, MTRF1L, OSTM1, SPINK1, HOXA9, RPA2, SFSWAP, DLX6, CLK4, NANOS1, LEPROT, SCN2A, DOCK8, GALR1, SNRPC, NEK9, FECH, TAMALIN, KAT2B, TMED1, TRPV1, RHOXF1, CLSTN1, DUSP1, JAK2, POLA1, ARRB1, IL23R, RAD9A, PLG, MCPH1, TYSND1, HTR3E, WDR62, TERF1, CAPN3, AZI2, ETV5, CATSPERG, CACNB2, CKAP5, VCPIP1, FOXP1, SMYD5, APELA, BMP6, KIF17, FGFR4, STH, PERP, TRPV4, ITPR3, HLA-DPA1, CREB3L2, SIK1, PPP3CA, LMTK2, CTNNB1, PDE5A, SREBF2, C1QTNF3, RAX, SYVN1, GJB3, RFC4, EPS8, CD36, UTP4, CCL16, APOA5, MAP2K5, PDGFD, BRCA2, TPT1, UBP1, FZD2, AMPD2, CCDC51, PPIB, STC2, PFN1, PPARG, DUSP29, DRG1, UQCRFS1, CD74, PPT1, BARD1, KCTD10, SAMTOR, KHSRP, CAPZB, MAP3K3, RHOB, IP6K2, NAF1, HSPA5, DNAH12, PARD3, CENPA, MIB2, ADCY1, ZNF703, EPHA4, PCID2, PTGES3, BMX, IKBKE, HLA-DMA, ARRDC3, TFF3, BBIP1, DRD4, PMP2, PLCB1, CD34, PRICKLE1, DNM3, CCNJL, MED7, KLHDC8B, CHAMP1, FN1, KDSR, CCR7, OR11H1, AWAT2, FSIP2, HLA-A, NFKBIL1, COLEC10, TNF, VPS13C, INSL3, NGF, SPN, WDR33, PZP, CCT6A, MAP3K5, DRD2, DHX38, TIMM10B, FADD, CDK16, TMTC4, RBM12B, ATP9A, HSD3B1, NCSTN, CBX1, RWDD3, SCIN, TRMT11, TH, PMPCB, ARID5B, FCGR2B, ERN1, ATP2A1, PTPRJ, SLC15A2, CYRIA, BIN2, FGD3, H2AC18, OPHN1, SLC22A1, COL16A1, ARNT2, DUOX2, CASP6, PML, HAVCR2, BRCC3, MAG, CPLANE2, KIR2DL4, GEMIN5, BTK, JUND, RAD18, ZFPM2, KCNG1, INPPL1, OPN1MW, FCER1G, GNAQ, CYBB, FGF4, CHMP2A, CDA, BTG2, GABRA3, MANF, PCDHA10, APLP1, WASHC5, REC8, HAUS6, MT-ND3, SNAPIN, CSNK2B, KCNJ11, CDKL2, RANBP9, CFTR, RFC5, DUSP3, SLC44A5, MYH7, NLRC4, MRPS24, HLA-G, FADS2, ATP1A2, CR2, GAD2, F11R, RPP14, GNRHR, UGT1A8, MORF4L1, LEPR, NOTCH2, SNAI1, PARK7, MOV10L1, PAX6, SLAMF8, OR1L6, PKIG, CHGA, NDE1, OPRK1, SCNN1A, EHD1, CAMK2D, GAL, MRPS34, CARD11, MFHAS1, PIKFYVE, TTLL12, CDH2, PER1, MAPT, WFDC8, PTBP3, ATF3, CNTN2, PECAM1, NPHS1, IL18RAP, CDK2, DBP, ARHGEF5, ARHGAP25, PDE4D, CNOT9, H4C3, XCR1, MAPRE2, DAPK3, BORA, COL27A1, PARD6G, LAMA2, IFNG, SLC9A8, KDM7A, YWHAH, SPINDOC, GJC3, USP30, FOXF2, FCER2, SERPINE1, IHH, EFNB2, NR1H3, NRXN3, GOT1L1, DGKQ, C1RL, RND2, STYXL1, KRT14, SMURF1, IGF2BP3, PARP3, CTBP1, PFN2, GPR15LG, RNASE10, MARCHF7, METTL9, FBXO33, MMP14, LEF1, SESN3, CTNS, PAWR, SPCS3, AXL, EFNA5, SYT4, DDX4, SHB, CSF2, CCL13, IL7R, MUC1, DUSP19, M6PR, ECT2, CCDC57, FOXD1, GGACT, NTSR1, CNTF, KCNK1, IFT172, NSUN3, SLC5A5, GPR132, FBXL20, GPR173, FGF14, PLCG2, CXCR4, SMAD4, GPHB5, RNASE7, CTDSPL, PIAS3, MTM1, STAU1, GFUS, ZW10, MAP2K4, GDF6, PAQR8, SMTN, RAB8A, CXCL10, SKIC3, EDN3, ATP6V1D, P2RY12, MAPK15, FGG, RP1L1, HMCES, EAF1, DDX11, RAD23A, SHCBP1L, NDUFA12, CCNG2, MYOF, ITGAV, DDIT3, SLC7A8, HBM, PFN3, RPL11, PHKG2, TNFSF4, IMMT, THBS1, BARHL2, MTHFD1, LRP8, HIP1, PGM2, KIF14, ETAA1, PDPK1, FAF1, LARGE1, LIG1, NECTIN1, PLA2G6, IQGAP1, TNFAIP6, AUTS2, WIPI1, MYORG, DPP4, MOGAT3, ZDHHC12, SPHK1, IL23A, POPDC1, ATP10A, GSTO2, ERBIN, ETNK2, CARD16, PPARA, DDX20, MALT1, PRTN3, SLC17A7

Column: peerj-13-20467-s006.xlsx-c5_go_v2023_2_Hs_symbols-Unnamed_99
Genes (1485): MT-ND4, CHRNA6, TP53, POLR2L, NMNAT1, KAT5, STX1A, CKAP5, FMN2, APOBR, MTCL2, GNAS, NDUFV3, PRRT2, CDT1, FLOT2, HRC, BAX, HUWE1, CRHBP, PPP1R3E, NEU1, CCNA2, IREB2, AUP1, ERN2, CSF3, MAPK15, PARVA, ANTKMT, RELA, TBC1D7, CLIC1, FAU, VEGFA, RNASE8, C3AR1, CD5L, DMTN, MRPS25, TRIAP1, PLCD1, SEMA3A, ATXN3, CAV1, ACTR3B, PDGFC, WDR83OS, NOTCH1, CD247, DFFA, MBTPS1, ARHGEF19, FBXW7, FIBIN, MPL, HDAC5, TBC1D25, LRRK2, SH2D1A, DMRTC2, TPI1, OTUD7A, CNKSR2, PDCD10, ST6GALNAC5, LILRB1, RFX2, SHROOM2, TSPO, SRD5A1, SLC6A3, NCK1, RIPK4, MYL2, SNX18, BOK, NPEPPS, MRM3, RTN2, VCL, EPS8, UVRAG, DRD3, FSTL1, IL17F, GNL3, BPI, HOXD9, TREM2, ZDHHC15, DAB1, OPRM1, CACUL1, HAS2, OR11H12, CACNA1H, DOCK1, MARK2, DBX1, PKD2, ESAM, RAB31, RAPGEF3, CEBPA, FYN, SKI, DUSP22, BPNT2, USP47, JARID2, NTSR1, MBNL1, POT1, CPSF4, ATP6V1B1, CHEK2, PTPN14, SLC22A13, MFSD2A, MBTPS2, CCDC66, EIF4EBP2, CATSPER4, AREG, MGAT1, SKIC8, CD274, FBL, CACNB4, CSNK1D, CENPW, MYC, TLR4, CDKN1C, FLVCR1, CLDN1, SLC12A1, DUS2, DYRK1A, CHMP1A, SAXO6, CLNK, CPS1, TIGAR, GCSAM, MCU, TSKU, CATSPERZ, FUT7, HAUS7, SCN11A, WIPI2, HLA-DMA, BRD7, NEURL1, DGUOK, MC4R, PANK1, GDNF, VPS18, ARF4, EMG1, DPP4, GTF2H3, ATP5F1E, CRISPLD2, LAMA5, LGALS9B, SALL1, FMN1, POU4F3, FHL1, FCN1, WNT1, CDH26, WNT3A, ATF6, FZD3, LAPTM4B, RNF8, NDUFB7, NEUROD4, VAMP3, SIN3A, CDH1, DDHD2, ATL2, CCT8L2, ZDHHC11, ARPP19, LMAN1, PROC, CALM3, PRR5L, GATA1, ORM2, SNAI1, SQLE, KCNMB2, NPHS2, TLK2, CCK, LIMS1, XKR4, SLIRP, VGF, UGT1A1, PRICKLE1, HBG1, SNCA, ATXN7, TBX2, MCM8, MAG, F2RL2, ITGB1BP2, JUND, ATOH7, RSPH1, THRB, CCL5, CAPN1, EDN3, NCOA1, FAM111A, IL5, TRAF6, DHX8, ATP1A4, COLEC10, PTPRC, GJD3, HS6ST1, PPARG, GBP1, NAT10, RNF6, FLT4, GPR37, FCN3, CYRIB, CDC42EP2, ROPN1B, SPTY2D1, CEP126, MAPKBP1, DROSHA, USP5, TPCN1, METTL22, KRT6B, GTSE1, DLD, SOX6, GAB1, CNTLN, MRAP, NANOG, CIDEB, LSM10, C1S, UBE2C, ATP5MK, SMTNL1, GDF7, BRD8, HIP1R, FXR2, DLGAP3, HEXB, PPEF2, PRKDC, SCN2B, ATP6V1E1, IL23R, CNTN4, CCAR2, DCAF13, TNS2, MAGI2, PDE8B, HLA-DMB, EDN1, ID4, DDX11, TEX14, STX3, NIPBL, CATSPER1, TULP1, FGF2, TMEM147, HBS1L, BST2, UBR5, MAP3K13, THBS1, FOXD2, BNIP3L, RIPOR2, BRMS1, PICALM, TLR3, TNNI3K, ERLIN1, MS4A3, KIF18A, TAF9B, FOLR2, ARHGEF2, SH2B1, LYZL4, G6PD, NAE1, PPIF, DENND3, APBB3, C6, PIAS4, RILP, RXFP1, TUBB3, P2RY2, NPM1, TPM1, GPR6, CPNE3, HLA-DRB1, INS, HES5, B2M, CAT, BMP4, TERF2, KIT, CCDC22, SWAP70, EZH2, H2AC4, VPS35L, ARMC12, DDX3Y, WNT10B, ZWILCH, CYC1, BARD1, ELOVL7, DST, UQCC4, DNAJA1, MRPL17, CDH2, BMP7, MAPT, SULF2, GPM6A, SOX9, CBLC, IGF1, MYCBPAP, RIF1, CAMK1D, LGR4, ADH5, CD80, DIAPH3, APLN, PHPT1, COX7B2, VDR, KCNJ12, HDAC1, IKBKB, CXCL10, HSD17B7, NSUN3, SLC2A10, ELFN2, CDC34, TMEM106A, MAN1C1, DIP2B, CCNH, CENPC, CHRNA3, USP25, LIG3, STAT3, SIRT2, TOP6BL, CTSL, BTK, GSTP1, OSBPL6, MID1, RANGRF, BIRC6, HDAC6, TGFB1I1, FAAH, PRKACA, ATP5MG, DARS2, MYO6, SERPINF1, MDM2, MDGA1, HDAC7, HSPD1, PIK3R1, LBX1, TANK, SLC3A2, BSG, CGAS, PTPA, PUM1, STXBP1, ARHGDIG, CYP26B1, LAMA3, ATP1A3, BRIP1, SSTR2, F2, ITPR1, LACC1, BTN2A2, COL26A1, SETD2, KATNB1, ATP9B, DCANP1, SYN2, TNFRSF1B, LILRB4, PRSS2, KANK1, PGAM5, HNRNPAB, PFDN4, SLITRK4, CASP8, LAMTOR5, KCNB1, PRKAG2, FLT1, NR1H4, PRKD2, GABARAPL1, INHBA, CAMK2N1, ANG, ITGB1, SRI, MAP2K4, BABAM1, NLRP3, LPAR1, STX4, BIRC3, MYF5, NDUFB1, HLA-B, KLRC1, POLB, DRAXIN, SMARCA2, HORMAD2, PRKCSH, KDM8, RAB8B, HOXB9, EDNRB, WWTR1, C5, PPP1R3C, CASK, CPLX1, GPM6B, SLC17A8, DCP1B, SPTLC1, SMAD6, BIN1, SLC29A3, CD8B, USH1G, SLC1A7, SMO, RPE65, NCK2, CYP46A1, GRIN1, HTRA1, DRC7, VIL1, CPT1C, PALS1, WNT6, YTHDC1, HSD17B1, PPM1B, LARGE1, OR8D2, ITGB3, MRM1, CD160, PRELID1, NLRC3, GBA1, SULT1A4, COL8A1, AMBP, HMOX2, CLSTN1, CD2, CSPG4, PLEKHO2, MT1X, GPAT3, TAF4, GDAP1, MUL1, IGF1R, PEAK3, CELA3A, BRD4, CSNK1A1, ILDR1, PCID2, BARX1, BCCIP, CPE, YY1, CLEC12B, CSF1R, THUMPD3, LMO1, ROR2, KLHL25, GUCY2F, CDIP1, HBQ1, IFT57, HESX1, PFN2, B3GAT1, NCSTN, ADCY10, FBXO38, ATF2, FNDC3A, CBLN1, REST, PTPN2, EFNA5, PEMT, PPFIA2, MTHFD2, TAOK1, RPS27L, SLC15A3, PAK6, ARL8A, IL27, PDE4B, ERC1, LTV1, CCAR1, PQBP1, CDKL3, PLEKHO1, TMED10, RFC5, CTTNBP2NL, MTRFR, HTT, EZR, KCNF1, UBR4, SMAD7, HEY2, GPR176, KIF5A, DDX5, RIOK3, BTG3, E2F3, PCDH15, NOS1, TIMM10, RAC3, NHLRC3, ALDH2, RNF139, BARX2, FGF7, PPP2CA, CHMP2B, CLDN4, MGAT4D, AURKA, IFIH1, TRIT1, EXOC7, BAP1, NECTIN2, CPA3, KCNH2, MAP1A, COX5A, AVPR1B, H2AC19, MYO16, MDK, P4HTM, NEDD4, PPIE, HTR2B, GAPDHS, NDN, ITPKC, IL34, GPR183, PECAM1, BTG1, TP73, CALM1, PTPRG, ATM, TJP1, NUP88, MTA1, ALG10, BECN1, PHACTR1, CCL21, INPP5B, NPAS1, CPT1A, MVK, IFT20, NR2F2, ATP5IF1, CALD1, RAB12, CCL2, SLC15A4, ASMTL, IST1, ERAP1, UQCRFS1, FZD1, MAP2K6, PDGFB, CHMP2A, DCAF1, FGD6, AXIN2, KCNK10, CAB39, OR1L8, CLEC10A, PRKAA1, SLC32A1, GNG3, TOR1A, CD28, SH3BGRL, FBXL3, COL6A1, CHURC1, NUFIP1, ATP2A2, ST6GALNAC6, TCTA, EPGN, TLR7, LCE2C, SAE1, CNST, CLMN, RUNX2, HRG, FGF21, RHO, CYP1B1, CDK11B, ARHGAP35, GHSR, COA3, JADE2, FCER1A, SLC2A1, ALG3, VAMP7, PLA2G6, GABRA4, GGA2, RAB21, TIMM13, RAC1, EGF, SCYL2, KMT5C, IK, GPR68, UGT1A9, OTUD4, SDF4, MAFB, ERBB2, NFATC4, CCL17, CBLN2, GPR27, LRRC24, TMT1A, DLG4, MYH1, LARP7, PTCH1, PUM2, EFNB3, IP6K3, MAP3K5, LRIG2, OGDH, HAUS4, DTNBP1, RHOA, CD3E, SLIT3, PGM2L1, ELOVL3, IGF2BP1, ASIC2, LHCGR, BBS2, COX15, LRG1, UTP3, KLF2, GALR3, CACNA1D, CTNNB1, UTP6, SOCS5, PTGES3, CFAP43, ATP6V1H, CSHL1, NAGA, NFKB1, CRACR2A, CAD, PHACTR4, RARG, RPTOR, AQP11, ODAD2, BAG2, AGMAT, NRP1, DCTN1, MEIOC, MAP2K3, EFHC1, BCL2L13, TNFRSF11A, MTTP, NALCN, RPL12, STAC, PRR16, IFT70A, CPEB4, NLRP7, TRIM46, MTMR14, INSIG2, MAS1, PYCARD, OPRD1, CASQ1, IFI6, CDK5R1, H4C4, PID1, LILRB2, CDC42EP3, TGFB2, VAMP2, SSR3, FBXL5, SOX4, POLDIP3, CTNND1, UNC13D, ATP10B, ZIC3, GAS1, FOXO1, PKD1L3, FCGR2B, WDR77, TLR2, SUPT3H, CBLB, CAPRIN2, HFE, WNT2B, BCL10, PNPLA8, CDC42, BMP2K, PEX10, FAIM, COL18A1, RNASE11, CUX2, CREBBP, FGA, SHH, CCDC141, CNTNAP1, OSBPL5, LTF, EBI3, PIERCE1, ZBTB1, PLEK, RGMA, NDE1, SLC6A9, SMAD3, CARM1, CXCR5, WT1, RAI14, CBLL1, CD40, COL24A1, IBSP, ELAC1, CSTPP1, PAX2, SAV1, BET1L, SORL1, NECTIN3, PARN, F12, FABP1, FOXO3, PKDCC, RBM15, CCNO, CDC42EP5, GDF5, RAD17, FCGR1A, ICAM1, PIK3CA, TNC, TXNRD3, MORF4L2, TGFBR1, RTEL1, PCDHA11, LAMB1, SPON2, ARHGAP26, FOXA1, PLCB1, RAMP3, BMPR2, CDH4, VCAN, NDEL1, LIPA, SLC1A2, SOFU1, TBX21, CCNP, NRG1, CATSPERE, BBOF1, SCNN1B, GREM1, GLI2, TNFSF11, ARHGAP25, FGD3, CCNF, MEA1, KRAS, NTAN1, GPR35, PITHD1, DDIT3, SLC6A18, CLEC16A, SLC27A1, NTRK1, RARRES2, DKC1, SIDT2, STK3, SMPD3, KRTAP10-11, BNC1, UBR3, MRPS24, SKA1, UCN, WASHC1, LIPH, CDK19, STXBP2, SOX21, CD2AP, PINK1, CAPN2, ELANE, EPHA5, IFNA17, FEZ1, CALR, TMEFF2, PARP4, GSTM2, CLASP1, TRAK1, RPL39L, DYNC1H1, CCR7, FAM9B, SMC5, SYNDIG1, HLA-DPB1, MAP3K20, GGCT, NHERF1, SNAI2, CHEK1, TMEM9, ECSIT, NOD2, DEAF1, POLQ, RESF1, ZMPSTE24, IQCF1, TMEM165, SLC27A2, CLDND1, DDX19A, RMI1, GSTO2, MCTP1, FOS, TICAM1, TXK, USP31, HOXC4, GHRL, RPP21, TPR, PTGIS, TAF9, GPR37L1, ARHGAP21, OTOP1, RC3H2, CRK, ATP5MJ, KLF8, LHFPL5, DVL1, BEX4, ARHGEF16, CBX4, CAPN9, TRAF1, TAB1, PFN4, SDCBP, ATP1B2, SLC22A14, HCN1, STC1, SCT, CXCL11, CELF4, NCKAP1, HAX1, AVIL, EGFR, IPO11, CSRP3, NAPA, GOT2, HADH, PLOD3, PPM1L, SELPLG, PLK2, CRB2, PIK3R6, PELI3, KAT2B, SLIT2, HSD17B4, DDRGK1, ONECUT2, NUP54, ATRX, KIRREL1, NLRP1, P2RX7, MMP13, IQGAP2, PPM1F, CNOT12, PCK1, KIF7, DDR1, TRMT10B, EIF2AK2, CDK9, SYT5, GPER1, CAMTA1, TRMT1L, CASP10, PRNP, PLA2G15, TFAP4, CBX3, EIPR1, ZC3H12A, TESK1, TFR2, SLC11A1, CDADC1, F2RL1, EPAS1, FOXN4, DLX2, BCS1L, CCL11, SLC25A14, CDC45, SLC45A2, CLEC9A, KLHL22, SMARCB1, TRERF1, LRP5, CXCR4, BORCS8-MEF2B, DUSP3, RHBDF1, TXN, WASL, ASAH2B, ATOH8, EHD3, TRHDE, GPLD1, INPP5J, RSPO2, SMURF1, RPS7, ARRB2, ITPR3, INO80D, ENOSF1, DGAT2, SERPINB3, LAMA4, ARRB1, SHANK3, COX7B, IL15RA, NOP53, WWP2, GALR1, TBR1, CD55, EP300, RARA, TREM1, INSIG1, RAB3GAP1, DCP2, ATP8A2, MAP3K6, FGF1, DET1, ASXL3, TAF2, IL23A, CREB3, FCER2, ATF4, KCTD17, DUSP10, C1QTNF5, TEK, HTR2A, PMAIP1, SRSF6, CERS1, PRLH, JUP, DEFA1B, FSCN1, NDUFA10, CATSPER2, LCP1, NCOR2, CLCN3, TRH, NKIRAS2, PRKCA, RAD23A, USP6NL, UBAP1L, ETS1, CTTN, FTMT, UBXN8, USP42, AURKB, CSGALNACT1, SOCS1, CA9, GNA11, DEFB130B, DAG1, PHF20L1, MS4A1, PMVK, SNRPD1, RAD54L, DHFR, GNAQ, ASAH1, IL1R1, HPSE, OSBPL11, PRKCB, SIRT1, BMP10, THRAP3, FLT3, PDE6C, CHP1, RELN, AGPAT4, DGKQ, NDUFA2, PLA2G1B, PHLDA3, SLC38A2, GSK3A, SLBP, PIK3C2B, ENPP1, DGKZ, PRKAA2, BRD2, HMGA1, MYRF, PIM1, TMSB4X, AR, DYRK2, KCTD11, DRD2, SCP2, DNAH17, PTGES, FLNA, PRPF3, STX12, CLVS2, PML, SETX, MYOD1, CLNS1A, CD248, KLRC4-KLRK1, SPTBN4, LBP, JAK2, EXOC4, ATP6V0D2, KCNQ1, NR4A3, CIRBP, ST8SIA6, APOA2, DSP, IL6, FUT1, INPP5F, SMURF2, DIPK2A, TRIM28, PPIG, GALNT10, EMILIN1, CNGA4, IDS, PCSK9, DMD, CLSTN3, ASCL1, ARHGAP33, FXYD6, DNAAF19, KIF1C, GNG10, HSPA9, CYP4V2, ARHGEF7, MICALL2, GPS2, CDK1, GALNT3, CORO1A, ATP6V1C2, MCAT, TSC1, JPH2, POLR1E, AZI2, CXCL5, DOCK2, FASN, ARIH1, MRE11, COL3A1, PFDN5, SH3RF2, CTDP1, UNC93B1, CTBP2, CDK17, GRM8, PHYH, WNT4, STK17B, P2RY12, CALCA, KMT2E, TIMELESS, F2R, SENP5, CERS4, TUSC2, HTRA2, HBZ, PARD6A, PPBP, SSBP3, MNDA, FOXH1, TAPT1, SLC17A4, NEU4, ZC3HC1, MRPS35, HPX, NPNT, EIF5, FOXP3, CCL14, MRGPRX2, AZIN2, NDFIP1, BRCA1, SCRIB, PTPN11, PNPT1, NSUN4, NFE2, PRDM1, HUS1, PDGFRB, KCNG2, RFPL3, PDCD7, NDUFC2, C12orf57, DISP1, DMC1, LGALS9, SLC24A1, CACTIN, USF1, MAP3K9, KDM6B, CD47, IFI44L, RAB27A, PRKN, CDC26, CDH9, RAD9B, KLHL41, RPL37A, ARHGAP32, F3, GTF3C3, CYP39A1, CDC27, FGD4, SLC5A6, PATJ, CKAP2, NUPR1, PTPRA, CRADD, EME1, GDPD2, MINPP1, PPARA, GPRASP3, KCNC1, FBXL2, BCAR1, ATP6V1F, TWIST1, CACNA1A, CYP4F11, UCP2, SOD2, OPN1MW2, WFDC9, CASR, CCR9, B3GALNT1, ROCK1, TP53INP1, AQP3, PPP2CB, IGSF9, EVC, RAD21, BNIP1, SBNO2, MAPRE3, STUB1, ATP5PD, SLC39A5, DSCAM, MAP1S, GNAZ, FGF19, SCN3A, ERBB3, CADM1, METTL21A, BIRC5, CCL8, GATA6, SLC47A1, CCNA1, CCNY, UPF1, MLH3, CHMP4B, BCOR, CST4, ERRFI1, FGFBP3, SLC7A9, ANXA8L1, MMP11, DDX49, TNFRSF13C, EAF2, MGME1, MED8, IFT81, SLC39A10, CARD11, ERCC2, KLHL13, MEX3D, FERMT2, IGFBP5, ZMIZ1, BBS1, RAET1G, RPS19, SUPT7L, OR13C2, ASPA, RAET1L, HSD3B2, IFNL1, UBQLN1, SLPI, TP63, ALDOA, TPTE, P2RY4, NTN1, DNAH5, GALNT1, KCNK6, DIS3L2, IFI16, SLC25A1, ZFP36, SYPL1, RAD51B, RYBP, CDK5, SOX17, PRODH, YWHAZ, RGCC, GSK3B, PNPLA6, HSP90AA1, MYO1F, CYP27B1, SLC22A6, SLC26A6, PDX1, IKBKG, IL15, ITPKB, HOXA13, TSFM, INSR, RNF14, SORD, STAT5B, RFC1, LEP, SH3RF1, FRMPD2, RPL28, SIAH2, PLK1, PLSCR1, BIRC7, FOXN1, L2HGDH, GABRB1, FERMT1, MAPK8IP1, LIPC, FXYD4, HSP90B1, HMGB1, ZNF143, BMP6, ILK, CILK1, GBP7, OR1C1, PIP4K2A, PGLS, IL1B, SLC25A18, CFL2, TMEM175, DHX9, CATSPERD, SORBS1, GPR21, NR1D1, NME5, DSC1, CSF1
